Paper: PMC7064093
Source: Rummagene, which extracts columns of genes from supplementary tables. Genes are given as human symbols even where the study used another organism, and not in the table's order.

Column: CAM4-9-2085-s001.docx-0-ABCB1
Caption: further analysis. Average sequencing depth was ~8000. The gene list is provided in Table **S1**  Click here for additional data file
Genes (22): GSTT1, ERBB3, XPC, FANCC, CRLF2, PBRM1, NF2, CCND1, MCL1, MSH6, JAK1, GATA2, CDK4, DNMT1, PMS1, TSHR, KLF4, SLCO1B1, STAG2, APOB, BAP1, RB1

Column: CAM4-9-2085-s001.docx-0-ABL1
Caption: further analysis. Average sequencing depth was ~8000. The gene list is provided in Table **S1**  Click here for additional data file
Genes (22): CCND2, ERBB4, TYMS, FBXW7, AR, JAK2, SMAD4, STK11, CSF1R, PMS2, RET, BCL2, CDK6, MTHFR, KMT2D, XRCC1, H3-3A, MED12, PDGFB, NFE2L2, DNMT3A, GATA3

Column: CAM4-9-2085-s001.docx-0-ACVR1B
Caption: further analysis. Average sequencing depth was ~8000. The gene list is provided in Table **S1**  Click here for additional data file
Genes (21): DPYD, ERCC1, SMARCA4, ARAF, U2AF1, HRAS, NOTCH1, CDKN2A, TEKT4, GNA11, JAK3, FGFR1, KRAS, MET, CTNNB1, MTOR, BRAF, RHOA, CCND3, PDGFRA, PPM1E

Column: CAM4-9-2085-s001.docx-0-AKT1
Caption: further analysis. Average sequencing depth was ~8000. The gene list is provided in Table **S1**  Click here for additional data file
Genes (21): GNAQ, LRP1B, PPP2R1A, KDM6A, TP53, ARID1A, NQO1, ROS1, BRCA1, CYP19A1, UGT1A1, SMARCB1, DYNC2H1, MLH1, FGFR2, CCNE1, PDYN, CDKN2B, IDH1, ERCC2, MYCN

Column: CAM4-9-2085-s001.docx-0-AKT2
Caption: further analysis. Average sequencing depth was ~8000. The gene list is provided in Table **S1**  Click here for additional data file
Genes (21): KDR, MAP2K1, GNAS, CFTR, ARID2, MYD88, ESR1, BRCA2, RRM1, USH2A, PGR, FGFR3, SMO, CYP2C8, IDH2, MPL, CD274, TPMT, NRAS, EGFR, PTCH1

Column: CAM4-9-2085-s001.docx-0-ALK
Caption: further analysis. Average sequencing depth was ~8000. The gene list is provided in Table **S1**  Click here for additional data file
Genes (21): TSC1, EP300, MAP2K2, SPOP, VHL, CYP2D6, NEFH, FGFR4, EZH2, GSTM1, CARD11, CHEK2, IL2RA, CDA, MS4A1, KEAP1, PTEN, PIK3CA, NTRK1, ATM, RUNX1

Column: CAM4-9-2085-s001.docx-0-APC
Caption: further analysis. Average sequencing depth was ~8000. The gene list is provided in Table **S1**  Click here for additional data file
Genes (21): TSC2, SF3B1, NUDT15, ERBB2, MAP3K1, NF1, DDR2, CREBBP, CDH1, AXIN1, CBL, IRF5, KIT, WT1, FLT3, PIK3R1, PTPN11, FANCA, GSTP1, MSH2, SPTA1
